Paper: PMC13697628
Gene lists read by software from the paper's tables and supplementary files (Rummagene). Names were converted to human gene symbols, whatever the organism studied; row order is not kept.

Column: RA-OLF-D6RA08249A-s001.pdf-5-Atom; RA-016-D6RA08249A-s001.pdf-5-Atom
Genes (5): C2, C3, C4A, C5, C6
